Paper: PMC11279695
Source: Rummagene, which extracts columns of genes from supplementary tables. Genes are given as human symbols even where the study used another organism, and not in the table's order.

Column: pharmaceuticals-17-00832.nxml-Table_1-Target
Genes (6): CD74, SDC1, CD38, CD46, TFRC, NCAM1
